Paper: PMC7383865
Source: Rummagene, which extracts columns of genes from supplementary tables. Genes are given as human symbols even where the study used another organism, and not in the table's order.

Column: ALL-75-1618-s009.docx-4-Cytokine; ALL-75-1618-s009.docx-6-specificity
Caption: influenced by the systemic co‐administration of allergen according to the protocol shown in Figure **S1**  Click here for additional data file
Genes (6): IL5, IL2, IL10, IL17A, IL13, IL4
